Paper: PMC9100412
Gene lists read by software from the paper's tables and supplementary files (Rummagene). Names were converted to human gene symbols, whatever the organism studied; row order is not kept.

Column: DataSheet1.CSV--symbol; DataSheet1.CSV--ensembl_id
Caption: Click here for additional data file
Genes (6): CTHRC1, PFN2, PRSS35, RTN4, SMPD3, SYCP2L

Column: Table2.xlsx-Table_S1-Unnamed_6
Caption: Click here for additional data file
Genes (8): CDK6, HOXD1, HOXD3, HOXD4, HOXD8, HOXD9, SLC5A4, TOX3

Column: Table2.xlsx-Table_S5-Table_S5_List_of_Reactome_cell_cycle_pathway-related_genes_associated_with_CDK6-AS1_expression_Spearman_r_0_3_P_0_05
Caption: Click here for additional data file
Genes (42): AHCTF1, AKAP9, ALMS1, ANAPC1, ATM, ATR, CEP192, CEP250, CEP57, CKAP5, CSNK2A2, DBF4, DIDO1, EP300, KNTC1, MIS18BP1, MLH3, MRE11, NIPBL, NUP107, NUP133, NUP153, NUP155, NUP160, NUP188, NUP205, NUP214, NUP98, PDS5A, PDS5B, PHF8, POLA1, POM121, PSME4, RANBP2, RBL1, RBL2, TAOK1, TPR, WAPL, XPO1, ZW10
